Gene lists read by software from the paper's tables and supplementary files (Rummagene). Names were converted to human gene symbols, whatever the organism studied; row order is not kept.

Genes (5): ACSL5 ACSL1 ACSL6 ACSL4 ACSL3
Column: v1.xml-Table_1-ACSL

Paper: PMC13752680
